Gene lists read by software from the paper's tables and supplementary files (Rummagene). Names were converted to human gene symbols, whatever the organism studied; row order is not kept.

Genes (7): CHRNA3, CHRNA4, CHRNA5, CHRNA6, CHRNB2, CHRNB3, CHRNB4
Column: pone.0102220.s001.docx-0-Unnamed_0; pone.0102220.s003.docx-0-Unnamed_0; pone.0102220.s003.docx-0-BMI
Caption: **Tables S1**  Gene-based and gene-family associations of nAChRs variants with obesity among subjects without diabetes by wTPM (n = 2,830). (DOCX)  Click here for additional data file

Genes (6): CHRNA3, CHRNA4, CHRNA5, CHRNA6, CHRNB2, CHRNB4
Column: pone.0102220.s002.docx-0-Unnamed_0
Caption: **Table S2**  Gene-based and gene-family associations of the nAChRs variants with central obesity after additional adjustment for BMI (n = 3,640). (DOCX)  Click here for additional data file

Paper: PMC4103845
